Paper: PMC12611261
Gene lists read by software from the paper's tables and supplementary files (Rummagene). Names were converted to human gene symbols, whatever the organism studied; row order is not kept.

Column: elife-104549.nxml-Table_1-Protein_name
Genes (8): ABCA6, ABCB11, ABCB6, ABCC2, ABCC3, ABCC9, ABCG2, ABCG5
